Source: Rummagene, which extracts columns of genes from supplementary tables. Genes are given as human symbols even where the study used another organism, and not in the table's order.

Genes (5): MMP2 S100A9 MMP8 CXCL8 MMP12
Column: cells-14-01155.nxml-Table_2-Unnamed_0

Paper: PMC12346652
